Paper: PMC9886283 (part 20 of 238)
Gene lists read by software from the paper's tables and supplementary files (Rummagene). Names were converted to human gene symbols, whatever the organism studied; row order is not kept.

Column: Table1.XLSX-target_module_up_symbol-Unnamed_191
Caption: Click here for additional data file
Genes (2476): AACS AAK1 AASDHPPT AASS ABAT ABCC10 ABCC5 ABCD4 ABCE1 ABCG2 ABHD17A ABHD4 ABHD6 ACAA1 ACACA ACADSB ACAN ACBD3 ACE ACKR3 ACLY ACOT11 ACOT13 ACP1 ACSM5 ACTA2 ACTB ACTC1 ACTR10 ACTR2 ACTR6 ACVR1 ADA2 ADAM10 ADAM23 ADAM8 ADAMTS6 ADAP1 ADAP2 ADARB2 ADAT1 ADCY3 ADCY6 ADCY7 ADGRB1 ADGRB3 ADGRE5 ADGRG1 ADGRL1 ADGRL2 ADIPOQ ADIPOR1 ADIRF ADISSP ADM2 ADNP ADO ADRA2C ADRM1 AFDN AFF4 AFG3L2 AFTPH AGBL5 AGL AGR2 AHCY AIDA AIF1 AIMP2 AIRIM AJAP1 AK1 AK4 AKAP10 AKAP11 AKAP6 AKR1C1 AKR1C2 AKR7A3 AKTIP ALDH1A2 ALDH3B1 ALDH9A1 ALDOB ALG12 ALG3 ALG5 ALG6 ALOX5AP AMBRA1 AMD1 AMDHD2 AMMECR1 AMPD2 ANAPC1 ANAPC5 ANGEL1 ANGPT2 ANGPTL2 ANGPTL4 ANKHD1 ANKRA2 ANKRD12 ANKRD26 ANKRD6 ANO2 ANP32B ANXA11 ANXA3 ANXA5 ANXA7 AOAH AP1G1 AP4E1 AP4M1 APBB1 APBB2 APC APEX2 APMAP APOBEC2 APOBR APOL2 APOLD1 APOO APPBP2 APRT AQP7 ARC AREG ARF4 ARF5 ARFGAP2 ARFGEF1 ARFGEF2 ARFIP2 ARHGAP11A ARHGAP19 ARHGAP22 ARHGAP44 ARHGEF10L ARHGEF2 ARHGEF28 ARHGEF9 ARID1A ARID4B ARK2N ARL14 ARL2 ARL2BP ARL4A ARL4C ARL5A ARL6IP1 ARL6IP4 ARL6IP5 ARMCX2 ARMCX3 ARMCX4 ARMH3 ARPC1B ARPC3 ARPP19 ARRB2 ARSB ASAP3 ASB1 ASB7 ASB8 ASF1B ASMTL ASNSD1 ASPHD1 ATAD2 ATF1 ATG13 ATG14 ATG3 ATG4A ATG4B ATG5 ATMIN ATP10D ATP11B ATP13A1 ATP13A2 ATP13A3 ATP1A2 ATP1B1 ATP2B2 ATP5F1B ATP5MC1 ATP5MF ATP5PD ATP6AP1 ATP6V1D ATP6V1H ATP8A2 ATP9A ATPAF2 ATRNL1 ATXN10 ATXN2L AURKAIP1 AURKB AVPR1A AXIN1 AXL B2M B3GALT4 B3GAT1 B4GALT7 B4GAT1 BAAT BACE1 BACE2 BACH1 BACH2 BATF BAZ2A BBS9 BCAP31 BCAR3 BCCIP BCHE BCL11A BCL2L1 BCL2L14 BCL6 BEND5 BFAR BICDL1 BIK BIN3 BIRC5 BLTP2 BMI1 BNC1 BNIP2 BPNT2 BRAP BRCA1 BRD7 BRD8 BRINP1 BRIP1 BTG2 BTN3A2 BUB1 BUD23 BZW2 C11orf24 C11orf68 C17orf75 C1QTNF1 C1orf159 C1orf35 C2CD2 C5 C5AR1 CA8 CAAP1 CAB39 CAB39L CABP1 CABYR CACNA1A CACNA1H CACNA1I CACNG3 CAD CADM1 CADM4 CALCOCO1 CALHM2 CALY CAMK1G CAMK2B CAMSAP1 CAPG CAPN11 CAPN15 CAPZA1 CARMIL1 CARS1 CARS2 CARTPT CASKIN2 CASP10 CASP8 CASP9 CASS4 CAST CBFB CBLC CBS CBX3 CBX5 CCDC102B CCDC170 CCDC177 CCDC28A CCDC6 CCDC81 CCDC88A CCL13 CCL16 CCL19 CCL2 CCN5 CCNA1 CCNA2 CCNB2 CCND1 CCNF CCNG2 CCNT1 CCR4 CCR5 CCT3 CCT4 CCT8 CD151 CD248 CD27 CD2BP2 CD3D CD52 CD55 CD59 CD74 CD79A CD81 CD83 CD86 CD9 CDADC1 CDC25A CDC40 CDC42BPA CDC42EP1 CDC45 CDC5L CDCA4 CDH10 CDH15 CDH19 CDH2 CDH3 CDH5 CDH9 CDIP1 CDIPT CDK1 CDK10 CDK11A CDK14 CDK2 CDK3 CDK4 CDK5R1 CDK5R2 CDKAL1 CDKN1A CDKN2AIP CDKN2C CDKN3 CDO1 CDT1 CEBPD CEBPG CELF1 CELF3 CENPC CENPF CENPQ CEP104 CEP131 CEP290 CEP295 CEP43 CEP55 CERK CES1 CFAP410 CFAP46 CFAP69 CFAP74 CFB CFLAR CGREF1 CGRRF1 CHAC1 CHCHD3 CHD1L CHD4 CHEK2 CHERP CHI3L1 CHIC2 CHKB CHL1 CHM CHMP2A CHMP3 CHMP6 CHMP7 CHORDC1 CHPT1 CHST11 CHST15 CIAO3 CIITA CKAP2 CKAP5 CKLF CKMT2 CLCA4 CLCN2 CLCN7 CLEC10A CLIC1 CLN5 CLN8 CLP1 CLPB CLPX CLTA CLTCL1 CMC2 CNDP2 CNGA1 CNKSR1 CNNM1 CNOT2 CNOT4 CNOT6 CNOT7 CNTLN CNTN2 COA1 COG4 COL1A2 COL3A1 COL4A6 COL5A1 COL5A3 COL8A1 COLQ COMMD4 COMMD9 COPB1 COPB2 COQ2 COQ3 CORO2A CORO2B COX11 COX17 COX4I1 COX5A CP CPLANE1 CPNE6 CPQ CPSF4 CRB1 CRBN CREB3L1 CREBZF CRELD1 CRHR1 CRIP1 CRISPLD2 CRK CRTAP CRYL1 CSE1L CSF2 CSF3 CSGALNACT1 CSNK1A1 CSNK1G2 CSNK2A2 CSRNP2 CST3 CSTA CSTB CTDSP1 CTLA4 CTNNAL1 CTNNB1 CTNND2 CTNS CTR9 CTRL CTSA CTSC CTSD CTSE CTSF CTSG CUEDC2 CUL2 CUL4A CUL7 CUL9 CUX1 CWC25 CWH43 CXCL12 CXCL5 CXCR4 CYB5R1 CYLD CYP11A1 CYP2D6 CYRIA CYTH1 CYTH2 CYTH3 DAG1 DAP3 DAXX DAZAP1 DBF4 DCAF1 DCAF10 DCAF17 DCAF4 DCBLD2 DCP1A DCP2 DCPS DCTD DCTN1 DCTPP1 DCUN1D2 DCX DDB2 DDR1 DDX1 DDX11 DDX21 DDX27 DDX42 DDX6 DEF6 DEK DENND1A DENR DEXI DFFA DGKA DGKI DGUOK DHDDS DHFR DHRS1 DHX15 DHX35 DHX58 DHX9 DIAPH2 DICER1 DIDO1 DIPK2B DKC1 DLGAP5 DLK2 DMAC2 DMAC2L DNAAF11 DNAH6 DNAJB2 DNAJB5 DNAJB6 DNAJB9 DNAJC15 DNAJC28 DNAJC7 DOCK3 DOK2 DPF3 DRC11 DRG1 DSCC1 DSG3 DST DUSP5 DVL1 DYNC1LI2 DYNLL1 DYNLT3 DYRK3 DYRK4 DYSF E2F1 E2F2 E2F8 EBNA1BP2 ECD ECHS1 ECI2 EDEM2 EDEM3 EDIL3 EEF1A1 EEF1D EFCC1 EFEMP2 EFNA1 EFNB1 EFR3B EGF EGLN1 EHD1 EI24 EIF2B2 EIF2B3 EIF3F EIF3J EIF4A2 EIF4B EIF4EBP1 EIF4G1 EIF4G2 EIF6 ELAVL1 ELAVL3 ELK1 ELK3 ELL EMC1 EMC3 EMC7 EMCN EMID1 EML3 EMP3 ENAH ENO1 ENOPH1 ENPP4 EPAS1 EPHA3 EPHB1 EPM2A EPRS1 EPS8L1 ERAP2 ERG28 ERICH1 ERN1 ERO1A ESD ESRP1 ETFA ETFB ETNK1 ETV3 ETV5 ETV6 ETV7 EXOC2 EXOSC10 EXOSC8 EXTL1 EXTL2 EZH2 FAAP100 FADD FADS2 FADS3 FAHD2A FAIM FAM107A FAM111A FAM114A1 FAM117A FAM13B FAM169A FAM193B FAM234B FAM50B FAM53C FANCI FANCL FARP1 FASTKD5 FAT4 FAU FBL FBLN5 FBRS FBXO11 FBXO34 FBXO7 FBXO9 FCER1G FCGR2A FCRL2 FEM1C FES FEZ1 FEZF2 FGF13 FGFR3 FGFR4 FHL1 FHL2 FIBP FICD FIG4 FIS1 FKBP15 FKBP3 FKBPL FKRP FLOT2 FLT1 FLT3LG FLT4 FMO3 FNDC4 FOSB FOSL2 FOXD2 FOXE1 FOXJ2 FOXJ3 FOXM1 FOXN2 FOXN3 FOXO4 FPGT FRMPD4 FRS2 FRY FRZB FUT1 FXR2 FXYD7 FYCO1 FYN FZD1 FZD2 FZD6 GAA GABPB1 GABRA1 GABRA3 GABRA4 GABRD GADD45A GAL GALNS GALNT14 GALNT7 GALT GAN GAPVD1 GARRE1 GAS6 GATA4 GATD3 GATM GBE1 GBP2 GCA GCH1 GCK GCKR GDAP2 GDF10 GDI1 GDPD5 GFER GFOD1 GFPT1 GGT5 GIGYF2 GIMAP6 GINS1 GINS2 GJA4 GJA5 GJC1 GLI2 GLOD4 GLRX GLRX5 GLUD1 GMDS GMFB GMNN GNA14 GNAI3 GNAZ GNB5 GNE GNG13 GNG7 GNL3 GNL3L GNLY GOLGA3 GOLGA4 GOLGB1 GOLPH3L GON4L GORASP2 GOSR2 GPALPP1 GPATCH3 GPATCH8 GPC1 GPC3 GPER1 GPR132 GPR143 GPR157 GPR161 GPR176 GPR19 GPR22 GPR3 GPR39 GPR85 GPX3 GRAMD1C GRAP GRB10 GREM1 GRIA1 GRIA4 GRIK4 GRIN1 GRK3 GRM1 GRM3 GRP GRTP1 GSDMB GTF2B GTF2E1 GTPBP1 GTPBP4 GTPBP8 GYG1 GYS1 GZMA H1-3 H2AC13 H2AC6 H2BC11 H2BC21 H2BC9 HAAO HAPLN1 HAPLN2 HAUS4 HBEGF HBP1 HCFC1R1 HCFC2 HCN2 HDAC11 HDAC5 HDAC6 HDC HDDC2 HDHD3 HEATR3 HEATR6 HEBP2 HECA HERC4 HERC6 HEXB HGH1 HGS HIC1 HIF3A HINFP HINT1 HK1 HK2 HLA-DMB HLA-DPB1 HLA-DRA HLTF HMG20A HMGXB4 HNRNPD HNRNPDL HNRNPF HNRNPK HNRNPU HNRNPUL1 HOMER1 HOXA1 HOXA10 HOXA3 HOXC5 HOXC6 HP HPCA HPCAL1 HPF1 HPGD HPRT1 HPS1 HPS4 HRAS HRH3 HS2ST1 HSBP1 HSD17B6 HSF4 HSPA13 HSPA14 HSPA1A HSPA1L HSPA6 HSPB3 HSPD1 HSPE1 HTATSF1 HTR1E HYAL1 HYAL3 IARS1 IBTK ICAM1 ICAM3 ID2 ID4 IDH3G IDS IDUA IER3 IFI6 IFIT5 IFNGR1 IFRD2 IFT27 IFT56 IFT81 IGF2R IGFBP3 IGFBP4 IGSF6 IGSF9B IKBKB IKBKE IKZF1 IKZF3 IL10RA IL11 IL13RA1 IL15 IL15RA IL1A IL1RAPL1 IL2RA IL32 IL36R IL4R IL6R ILF2 IMP3 IMP4 IMPA1 IMPDH1 IMPDH2 INA INF2 INHBB INO80B INPP1 INPP4B INPPL1 INSIG1 INSIG2 INTS14 INTS15 INTS5 INTS6 INVS IPO5 IPO7 IPO9 IQCE IQSEC2 IQSEC3 IRAK3 IRF2 IRF6 IRF9 IRX4 IRX5 IST1 ITGA1 ITGA4 ITGAX ITGB7 ITPA ITSN1 IVNS1ABP JADE2 JADE3 JMJD6 JPH2 JRKL JUN KAT2B KAT5 KAZALD1 KAZN KBTBD2 KCNA1 KCNC1 KCNC4 KCNJ10 KCNK1 KCNMA1 KCNMB4 KCTD12 KCTD13 KCTD14 KCTD15 KCTD17 KDELR2 KDM3A KDM4A KDM5A KDM5B KDR KEAP1 KERA KHDRBS1 KHSRP KIAA0319 KIAA0513 KIAA0753 KIAA1549L KIF11 KIF16B KIF17 KIF18B KIF23 KIF4A KIF5A KIF5C KIFBP KIFC1 KIN KIT KLF13 KLF2 KLF5 KLF6 KLF7 KLF8 KLF9 KLHDC2 KLHDC8A KLHL21 KLHL23 KLHL24 KLHL36 KLK1 KNOP1 KRABD4 KRI1 KRIT1 KRR1 KRT10 KRT14 KRT23 KRT75 KRT76 KTN1 LACTB2 LAD1 LAGE3 LAMB3 LAMB4 LAMC1 LARP4 LARP7 LARS1 LASP1 LATS1 LBR LCMT1 LDB1 LDHB LDLRAP1 LDOC1 LEMD3 LEP LEPR LETM1 LGALS8 LGALS9 LIAS LIG1 LILRA4 LILRB5 LIMA1 LIMCH1 LIMS2 LIN37 LLGL1 LMNA LNPEP LONRF3 LPAR2 LPL LPP LRBA LRFN3 LRIG2 LRP10 LRP12 LRP5 LRPAP1 LRRC49 LRRC8E LRRK1 LRRN2 LRRTM4 LSG1 LSM4 LSM6 LTB LTB4R LTBP1 LTBR LUZP1 LXN LY6D LY75 LYRM2 LYRM4 LZTR1 M6PR MACO1 MACROH2A2 MAEA MAG MAGED1 MAGOH MAGOHB MAK16 MAL MAML1 MAMLD1 MAN1A1 MAN2B1 MANEA MAP2 MAP2K5 MAP3K10 MAP3K4 MAP3K7 MAP3K7CL MAPK1 MAPK10 MAPK1IP1L MAPK8IP1 MAPK8IP2 MAPKAPK5 MAPKBP1 MAPT MARCKSL1 MAU2 MB MBNL2 MBNL3 MBTPS1 MCAT MCM10 MCOLN1 MCPH1 MCTS1 MDH1 MDN1 ME1 ME2 MECP2 MED4 MEF2A MEF2C MEPCE MEST METTL13 METTL25B METTL4 MFAP5 MFHAS1 MFSD1 MGAT2 MGAT3 MGAT4C MGST2 MICALL1 MID2 MIEF1 MIIP MILR1 MINDY1 MINK1 MKI67 MKNK1 MLPH MMADHC MMD MME MMP1 MMP16 MMP24 MMP28 MMP9 MMRN2 MNAT1 MNDA MNS1 MOB1A MOCS1 MOCS3 MOK MORC3 MOSPD1 MPG MPP2 MPPE1 MPPED1 MPRIP MR1 MREG MRFAP1L1 MRPL11 MRPL16 MRPL17 MRPL23 MRPL46 MRPL57 MRPL58 MRPS22 MRPS27 MRPS33 MSH2 MSH6 MSRA MSRB1 MT1M MT3 MTAP MTCH1 MTCL1 MTHFD1 MTIF2 MTM1 MTO1 MTRF1 MTSS2 MTUS2 MVB12B MXD4 MXRA5 MYBBP1A MYBPC3 MYCBP MYCT1 MYDGF MYF5 MYH14 MYL12B MYL4 MYL5 MYL9 MYO1C MYO1D MYO9A MYOZ3 MZF1 NAB2 NACC2 NAGLU NALF1 NAP1L1 NAP1L2 NARF NAT10 NBR1 NCAPD3 NCAPG NCAPH NCBP2 NCOA2 NCOA4 NCS1 NDC1 NDN NDOR1 NDRG1 NDRG3 NDST3 NDUFA1 NDUFB5 NDUFC1 NDUFS1 NDUFS3 NECTIN2 NECTIN3 NEDD4L NEIL1 NEK4 NELL2 NEU3 NEURL1 NEUROD2 NEUROD6 NFATC4 NFE2L1 NFKB2 NFKBIA NFKBIE NFKBIL1 NFS1 NHLH2 NINJ1 NIPA2 NIPAL3 NIPBL NIPSNAP3B NIT2 NLK NMB NMD3 NME3 NME7 NMRK1 NNT NOC3L NOD1 NOL3 NOP10 NOTCH1 NOVA1 NOX4 NPC1 NPC2 NPEPPS NPL NPM1 NPM3 NR2C1 NR2F2 NR6A1 NRL NRP2 NRXN3 NSD3 NSDHL NSG2 NSMF NTRK3 NTSR2 NUCKS1 NUDCD3 NUDT1 NUMA1 NUP153 NUP160 NUP205 NUP54 NUP85 NUP93 NYNRIN OARD1 OAS1 OAT OAZ2 OBSL1 OCA2 OCEL1 OGFOD2 OGFOD3 OIP5 OLFML2A OMD OPTN OR10H3 OR12D2 ORC3 ORMDL2 OSBP OSBP2 OSBPL2 OSER1 OSGIN1 OSMR OSR2 OSTM1 OXLD1 P2RX4 P3H4 P4HA1 PACC1 PACS1 PACSIN3 PAFAH1B3 PAFAH2 PAICS PAK5 PALMD PALS1 PAPOLG PAPSS1 PAQR3 PARD3 PARN PATJ PATZ1 PBXIP1 PCBD1 PCBP4 PCCB PCDH17 PCDH7 PCDH8 PCDHB12 PCDHGA3 PCID2 PCK2 PCLAF PCNA PCNT PCNX1 PCNX2 PCSK5 PCYOX1 PCYOX1L PCYT1A PCYT1B PCYT2 PDCD2 PDCD5 PDCD6 PDCD6IP PDE1B PDE4B PDE5A PDE7B PDE9A PDGFA PDHA1 PDHB PDHX PDIA5 PDLIM3 PDS5A PDSS2 PDXK PDYN PDZD7 PEA15 PEBP1 PECR PEF1 PEG3 PELI1 PERP PEX11B PEX12 PFAS PFDN1 PFDN4 PFDN6 PFKFB2 PFKL PGAP1 PGAP6 PGM3 PGM5 PGP PHC3 PHGDH PHIP PHKA2 PHKG1 PHKG2 PHLDB1 PHLPP2 PHTF2 PHYH PHYHIP PIAS4 PIEZO2 PIGB PIK3C2A PIK3C3 PIK3CA PIK3R3 PIK3R5 PIM1 PINK1 PITPNB PITPNM1 PITRM1 PJA2 PKD2 PKM PKN1 PLA2G15 PLA2G2A PLA2G3 PLAAT4 PLAC8 PLAG1 PLAU PLCB2 PLCB3 PLCB4 PLCG1 PLCG2 PLCL1 PLEC PLEKHA5 PLEKHA6 PLEKHB2 PLEKHF1 PLEKHG6 PLEKHO1 PLGRKT PLK1 PLOD1 PLOD3 PLPPR1 PLS3 PLSCR1 PLTP PLXNA2 PMEPA1 PML PMPCA PMVK PNKP PNMA1 PNP PNPLA2 PNPLA4 PNPLA6 PNRC1 POFUT2 POGLUT2 POLA2 POLD2 POLD3 POLI POLR1E POLR1F POLR2D POLR2E POLR2G POLR2I POLR3C POMP POMT1 POP4 POP5 POR POU6F1 PPA2 PPARD PPARG PPARGC1A PPAT PPFIA2 PPFIBP2 PPIA PPIE PPIP5K2 PPL PPM1G PPM1H PPME1 PPOX PPP1CA PPP1R12A PPP1R13B PPP1R13L PPP1R14B PPP1R26 PPP1R37 PPP2CA PPP2CB PPP2R1A PPP2R3C PPP2R5B PPP3CA PPP6C PPP6R2 PPWD1 PRDM1 PRDM10 PRDM2 PRDX1 PRDX4 PRKAB2 PRKAG1 PRKAG2 PRKCB PRKCG PRKCI PRKCQ PRKCSH PRKCZ PRKDC PRKN PRMT2IP PRMT5 PRNP PROCR PRORP PROS1 PROSER1 PRPF18 PRPF3 PRPF39 PRPH2 PRPS1 PRPS2 PRR3 PRR5 PRR7 PRRC2B PRSS23 PRSS8 PSAP PSAT1 PSD3 PSG2 PSIP1 PSMA6 PSMB3 PSMB9 PSMC2 PSMD10 PSMD11 PSMD7 PSMD8 PSMD9 PSME1 PSME3 PSME3IP1 PSME4 PSMF1 PSMG1 PSRC1 PTBP2 PTCH2 PTDSS1 PTGES PTGES3 PTGIR PTGS2 PTK2B PTMA PTP4A1 PTP4A2 PTPN1 PTPN22 PTPN4 PTPRC PTPRM PTPRN PTPRO PTPRR PTTG1 PUM3 PUS1 PUS7 PVR PWP2 PXMP2 PXN PYCARD QTRT2 RAB11A RAB15 RAB20 RAB21 RAB22A RAB23 RAB31 RAB36 RAB40C RAB4A RAB5C RAB8B RABIF RACGAP1 RAD21 RAD51 RAE1 RALGAPA1 RALGAPB RALYL RANBP17 RANBP6 RAP1A RAP1GAP2 RAP2B RAPGEF2 RAPGEF3 RAPGEF4 RAPGEF5 RARG RARS1 RASL10A RASL12 RASSF8 RBBP6 RBCK1 RBKS RBM15 RBM25 RBM4 RBM41 RBMS2 RC3H2 RCAN2 RCC1L RCHY1 RCN2 RDH11 RDX REC8 RECK REEP1 REEP4 REEP5 REM1 REPIN1 RER1 RESF1 RETREG3 REXO2 RFC2 RFC3 RFC5 RFK RFNG RFPL2 RFX2 RFX5 RGN RGS13 RGS7 RHCE RHEB RHOA RHOC RHOT1 RIBC2 RIC3 RIGI RIMS1 RIPOR1 RIT2 RLIG1 RNASEH2A RNF122 RNF125 RNF126 RNF138 RNF167 RNF187 RNF208 RNF216 RNF31 RNF40 RNF7 RNFT2 RNPS1 ROBO1 ROBO4 RPA3 RPAP3 RPGR RPIA RPL10 RPL12 RPL13 RPL14 RPL15 RPL17 RPL23A RPL27 RPL28 RPL31 RPL32 RPL35A RPL37A RPL41 RPL7A RPLP2 RPP30 RPS14 RPS15A RPS19 RPS23 RPS24 RPS27A RPS29 RPS3A RPS4X RPS6KA1 RPS6KA6 RPS6KB1 RPS7 RPSA RPUSD2 RRP12 RRP9 RRS1 RSF1 RSL24D1 RSPH14 RTL8A RTN1 RTRAF RUBCN RUFY1 RUFY3 RUNX1 RUNX1T1 RXYLT1 RYBP RYR3 S100A13 S100A5 S100A9 S100PBP S1PR4 SACK1E SACS SAMD9 SAMM50 SAMSN1 SAR1A SAXO6 SBNO1 SBSPON SCARB2 SCCPDH SCN3A SCN3B SCN4A SCNM1 SCNN1A SCRN3 SDHC SEC14L5 SEC23A SEC24A SEC61A1 SEC61A2 SEC61B SEH1L SEL1L SELENOT SELL SEMA3A SEMA3G SEMA4G SEMA6B SERBP1 SERTAD3 SESN1 SETD5 SETD6 SETDB1 SETX SF1 SF3B3 SFI1 SFMBT1 SFN SFPQ SFRP4 SFXN1 SGCB SGCD SGMS1 SGPL1 SH2B1 SH2B3 SH3BGR SH3GLB2 SHC1 SHCBP1 SHLD2 SHMT2 SHQ1 SIAH2 SIDT1 SIGLEC8 SIRT3 SIRT4 SKIC2 SKIC8 SKP1 SLC11A2 SLC14A2 SLC15A3 SLC16A1 SLC16A2 SLC1A1 SLC1A5 SLC20A1 SLC24A2 SLC25A11 SLC25A13 SLC25A15 SLC25A17 SLC25A20 SLC25A22 SLC25A32 SLC27A2 SLC27A6 SLC28A3 SLC29A2 SLC29A3 SLC35A3 SLC35E1 SLC35E2B SLC35H1 SLC38A2 SLC39A4 SLC48A1 SLC49A3 SLC4A3 SLC61A1 SLC67A1 SLC6A12 SLC6A9 SLC7A1 SLC7A11 SLC7A4 SLC7A7 SLC8A1 SLC9A6 SLC9A7 SLC9D1 SLCO4A1 SLF2 SLIRP SLPI SMAD3 SMAD6 SMARCA1 SMARCA2 SMARCA4 SMARCC1 SMARCD1 SMARCD2 SMARCE1 SMC2 SMC4 SMG5 SMPD1 SMPDL3A SMPDL3B SMS SMURF1 SNAI1 SNAP29 SNAPC4 SNRPA1 SNRPD1 SNRPE SNRPN SNTB1 SNW1 SNX11 SNX13 SNX16 SNX2 SNX27 SNX4 SOCS2 SOD1 SORBS3 SORCS3 SORD SORL1 SOSTDC1 SOWAHC SOX2 SOX21 SP110 SP2 SPAG5 SPAG7 SPATA20 SPATA2L SPCS1 SPDL1 SPEG SPG11 SPHK1 SPI1 SPINK5 SPOP SPP1 SPRR1B SPRY1 SPSB3 SPTBN1 SPTBN2 SPTBN5 SPTLC2 SQLE SQSTM1 SREBF2 SREK1IP1 SRF SRGAP3 SRM SRP72 SRPK2 SRPK3 SRPRB SRRM1 SRRT SRSF3 SRSF4 SRSF6 SRSF7 SSBP1 SSBP2 SSH3 SSNA1 SSR1 SSR4 SST SSX7 ST14 ST18 ST3GAL2 ST3GAL5 ST3GAL6 ST6GALNAC2 ST7 ST8SIA3 STAP2 STAR STARD3 STAT1 STC1 STC2 STEEP1 STIL STIMATE STK10 STK24 STMN1 STMN2 STOM STON1 STRN STT3A STX10 STX12 STX4 STX7 STXBP1 STXBP3 SUMO1 SUN1 SUOX SUPT16H SUPT7L SUPV3L1 SUSD4 SUSD5 SUV39H1 SYK SYNCRIP SYNE2 SYNE3 SYNJ1 SYNPO SYP SYT1 TAB2 TAF1 TAF10 TAF12 TAF1C TAF2 TAL1 TANC2 TANK TAOK2 TARBP1 TARS1 TAS2R16 TATDN2 TBC1D5 TBC1D8 TBC1D8B TBC1D9 TBCC TBK1 TBR1 TBX19 TBXA2R TCEA2 TCERG1 TCF12 TCF7 TCF7L2 TCIRG1 TCN1 TCP11L1 TDP1 TEAD3 TEF TEK TERF2IP TERT TESC TESK1 TESK2 TET3 TEX10 TEX14 TEX2 TEX264 TF TFB2M TFRC TGFB1I1 TGFB3 TGM1 TGS1 THADA THAP1 THAP12 THAP7 THBD THNSL1 THOP1 THRA THUMPD2 TIAL1 TIE1 TIMM13 TIMM17A TIMM17B TIMM50 TIMP2 TIPIN TIPRL TKFC TLE2 TLE4 TM4SF1 TM7SF2 TMBIM6 TMC5 TMCO1 TMED10 TMED2 TMED3 TMEM100 TMEM109 TMEM115 TMEM121 TMEM131 TMEM140 TMEM151B TMEM158 TMEM164 TMEM177 TMEM231 TMEM243 TMEM259 TMEM33 TMEM35A TMEM39B TMEM47 TMEM50B TMEM9B TMLHE TMPO TMX1 TNC TNFAIP1 TNFAIP2 TNFRSF10B TNFRSF10D TNFRSF11A TNFRSF1B TNFRSF21 TNFSF10 TNFSF8 TNFSF9 TNKS TNNI3K TNPO2 TOB1 TOE1 TOMM22 TOMM34 TOP2A TOP2B TOP3B TOPBP1 TOX TP53AIP1 TP73 TPBG TPD52L1 TPD52L2 TPO TPP1 TPR TPRA1 TPX2 TRA2A TRABD TRAF3IP2 TRAF3IP3 TRAK1 TRAPPC10 TRAPPC2 TRAPPC3 TRAPPC6A TRAPPC9 TREM2 TRHDE TRIAP1 TRIB2 TRIM13 TRIM2 TRIM31 TRIM32 TRIM45 TRIM52 TRIM9 TRIO TRIP11 TRIP12 TRMT112 TRMT1L TRNAU1AP TRPC4 TRPM1 TSEN2 TSEN34 TSHZ2 TSKU TSLIG3A TSNAXIP1 TSPAN1 TSPAN13 TSPAN8 TSPYL1 TSPYL2 TSR1 TSR3 TTC1 TTC17 TTC19 TTC28 TTC4 TUBA4B TUBB TUBB4A TUBG1 TUG1 TUT1 TXLNA TXN2 TXNDC15 TXNIP TXNL1 TXNRD1 TYROBP U2AF1 U2AF2 UAP1 UBA7 UBE2C UBE2D2 UBE2D3 UBE2D4 UBE2E1 UBE2G1 UBE2I UBE2J1 UBE2L6 UBE2Q1 UBE3A UBE4B UBQLN2 UBR2 UBXN1 UCHL3 UCK2 UGCG UGGT1 ULBP2 ULK1 UNC119B UNC13A UNC5B UNG UPF2 UPF3B UPK1A UQCC1 UQCR10 UQCRC1 UQCRC2 UQCRFS1 USF2 USP18 USP19 USP21 USP6NL USP7 USPL1 UTP14A UTP18 UTP25 UTP3 UTP6 UTRN UVRAG VAMP8 VAPA VASH1 VAT1 VAV3 VDAC2 VIP VPS13A VPS13B VPS37B VPS41 VPS4A VSNL1 VWA5A VWA8 WARS2 WDR1 WDR12 WDR25 WDR33 WDR37 WDR41 WDR43 WDR44 WDR45 WDR7 WDR82 WFDC1 WIF1 WNT11 WNT4 WNT6 WNT7A WWC3 WWP1 XAF1 XDH XPNPEP1 XPOT YAF2 YARS2 YBX1 YBX3 YIF1A YIPF2 YIPF3 YIPF4 YIPF5 YJU2 YPEL5 YWHAZ ZBED8 ZBTB17 ZBTB22 ZBTB25 ZBTB3 ZBTB39 ZBTB43 ZBTB44 ZBTB6 ZC3H11A ZC3H12A ZC3H4 ZC3H7A ZDHHC14 ZFP2 ZFP36 ZFPM2 ZFR2 ZKSCAN1 ZKSCAN3 ZKSCAN4 ZKSCAN8 ZNF106 ZNF12 ZNF132 ZNF134 ZNF142 ZNF154 ZNF165 ZNF195 ZNF207 ZNF212 ZNF225 ZNF226 ZNF227 ZNF234 ZNF235 ZNF248 ZNF250 ZNF253 ZNF254 ZNF276 ZNF280D ZNF318 ZNF34 ZNF350 ZNF365 ZNF460 ZNF467 ZNF506 ZNF512B ZNF532 ZNF550 ZNF562 ZNF574 ZNF576 ZNF586 ZNF606 ZNF623 ZNF654 ZNF671 ZNF675 ZNF688 ZNF696 ZNF710 ZNF711 ZNF76 ZNF770 ZNF79 ZNF804A ZNF83 ZNF839 ZNHIT3 ZNRD2 ZWILCH ZWINT
